Paper: PMC8985307
Gene lists read by software from the paper's tables and supplementary files (Rummagene). Names were converted to human gene symbols, whatever the organism studied; row order is not kept.

Column: 13046_2022_2331_MOESM2_ESM.docx-0-Supplementary_Table_S1_Primers_used_in_this_study
Caption: Additional file 2: Table S1. Primers used in this study. Table S2. Antibodies used in this study. Table S3. siRNAs used in this study
Genes (7): CKS2 KLK2 LPL MTHFD2 PPFIA4 SMC4 TMPRSS2

Column: 13046_2022_2331_MOESM2_ESM.docx-1-Supplementary_Table_S2_Antibodies_used_in_this_study
Caption: Additional file 2: Table S1. Primers used in this study. Table S2. Antibodies used in this study. Table S3. siRNAs used in this study
Genes (6): AR COX4I1 GAPDH MTHFD2 PPFIA4 SRC
